Gene lists read by software from the paper's tables and supplementary files (Rummagene). Names were converted to human gene symbols, whatever the organism studied; row order is not kept.

Genes (240): ADA, ADGRG1, ADO, AHSA1, AK3, AKAP17A, ALG2, ALMS1, ANKLE2, APP, ATP2B4, ATP6AP1, ATP6V1B2, BAG3, BAG4, BAG5, BAIAP2L1, BCAR1, BCL9L, BMS1, BPTF, BSDC1, C12orf43, C1orf35, C8orf33, C8orf82, C9orf78, CANT1, CCDC51, CCS, CD55, CDC42EP4, CEBPB, CERS2, CFAP20, CHAC2, CHAMP1, CHORDC1, CHTF8, CLU, COL18A1, COQ6, CRTAP, CSNK1A1, CWC22, DDX24, DERL1, DIDO1, DLGAP4, DNAJA1, DNAJB1, DNAJB11, DNAJB4, EDRF1, EI24, EIF1AD, EMC10, EPHA2, FAF2, FKBP4, FOSL1, GCC1, GEMIN6, GGH, GIGYF2, GINS1, GNPAT, GOLGA3, GOLIM4, GOLM2, GRAMD1A, GSPT2, GTF2E2, H1-10, H2AC1, H2BC5, H3C1, H3C15, HEATR3, HMGN1, HNRNPH2, HSPA14, HSPA1B, HSPA5, HSPA6, HSPB1, HSPB8, HSPE1, HSPH1, INTS1, INTS5, IRF2BP1, IRF2BPL, ITM2B, ITPRIP, JMJD6, KCTD5, KIF21A, KIF3B, L2HGDH, LAMC1, LAMTOR3, LARP4, LEMD2, LENG8, LONP2, LRRC14, LSG1, LYAR, MAGT1, MANF, MAP1LC3B2, MAT2A, MBD2, MECP2, MED20, METTL16, MGAT1, MGAT2, MIA3, MICAL2, MLLT11, MRC2, MRM3, MRPL33, MRPL43, MRPS12, MTCL1, MTFR1, MTIF2, MTIF3, MTPAP, NDUFAB1, NIP7, NIPSNAP3A, NOMO3, NOP9, NUP160, NVL, NXF1, ORC2, OSGEP, PALM2AKAP2, PCYT1A, PDCD6IP, PFKFB2, PHAX, PHIP, PIGU, PLAUR, PMVK, PPP1R10, PREPL, PRPF39, PURA, QSOX1, RAB32, RAB3GAP1, RAB8B, RAB9A, RABGGTB, RALGAPB, RBBP6, RBM15, RDH14, RELA, RETREG3, RILPL1, RIOX2, RPF1, RPP38, RPRD1A, SELENOS, SH3GLB1, SLC12A9, SLC30A7, SLC35A4, SLC35E1, SLC38A1, SLC41A3, SNAP23, SNAP29, SON, SQSTM1, SREK1, SRFBP1, SRXN1, STK26, STRA6, SUMO3, SUN1, SUPV3L1, TAF1L, TAF7, TAP2, TBCC, TEFM, THNSL1, THOC1, THOC7, TIMM17A, TIMM17B, TMED5, TMEM11, TMEM237, TMF1, TMTC3, TMUB2, TNFRSF10A, TNFRSF10B, TNFRSF10D, TOR1AIP2, TOR1B, TOX4, TPBG, TRIM26, TRIM32, TSSC4, TTF2, TUT1, UBE2N, UBE2S, UBE2V2, UBFD1, USP47, USP8, VCPIP1, VIPAS39, VIRMA, WBP2, WIPF2, WNK1, WTAP, ZBTB35, ZC3H14, ZNF24, ZNF48, ZNF574, ZNF598, ZNHIT2
Column: 109_2023_2333_MOESM5_ESM.xlsx-a549-Unnamed_1
Caption: In addition, we provide a list of all differentially expressed proteins in Supplementary Information **SI5**  Supplementary file5 (XLSX 190 KB)

Genes (232): AACS, AARSD1, AGL, AGPAT5, AKAP13, ALDH1A3, ALDH3B1, ANXA13, AP1S1, ASCC3, ATAD2, ATF7, ATP2C1, ATP6V0A1, AURKB, BCAM, BUD23, C11orf98, CADM1, CAMKK2, CARMIL1, CC2D1A, CCDC97, CCZ1, CDC123, CDCA3, CDK2, CEP55, CIT, CKB, CMIP, CMSS1, CNOT10, COG4, COQ8B, CSNK1G2, CTPS2, CXXC1, CYP24A1, CYP51A1, DAPK1, DDI2, DEGS1, DHFR, DHTKD1, DLGAP5, DNAJB12, DNMBP, DOCK7, DSG2, ECT2, EHBP1L1, EIF2D, ELP2, ELP3, EMG1, EPHX2, ERAL1, ERC1, EXOC6B, FADS1, FADS2, FAF1, FAH, FANCD2, FANCI, FAR1, FDFT1, FKBP15, FLAD1, FYCO1, GALK2, GCNT3, GEMIN4, GFM2, GINS4, GLMN, GNL2, GNL3L, GOLGA1, GPATCH4, GPN1, GRIPAP1, GTF2B, GTF3C2, GTF3C3, H1-3, HAUS6, HEATR5B, HECTD3, HELLS, HIP1, HIRIP3, HLTF, HMMR, HPGD, IGF1R, INTS7, IPO4, IQGAP3, IRF3, ISYNA1, IVNS1ABP, KDM3B, KIF15, KIF16B, KIF3A, KIFBP, KMT2B, LAMTOR2, LIMD1, LNPEP, LSS, LTV1, MADD, MALT1, MAP7, MARK2, MASTL, MED12, MET, METTL13, MLH1, MMUT, MOCS3, MRM1, MRPS15, MRPS24, MRPS26, MSH6, MTA3, MTM1, MTOR, MVK, NACC1, NEDD4, NEK9, NFU1, NMD3, NOP14, NOP53, NR3C1, NRCAM, NRDC, NRP1, NTMT1, OGT, P3H2, PAIP2, PC, PCLAF, PDCD4, PDHX, PFKFB3, PFKL, PLXNB2, POLA1, POLE, POLR1A, POLR2A, POLR3C, PPFIBP2, PPL, PPP1R9A, PPP2R2A, PPP2R5A, PPP6R1, PRPH, PSMB10, PSMF1, PTDSS2, RAB11FIP2, RACGAP1, RETSAT, RHOB, RHPN2, RRM2, S100A7, S100A8, SAAL1, SCD, SDC1, SEC23B, SEC24A, SETD7, SHCBP1, SMARCAD1, SMARCC1, SMC6, SNUPN, SNX33, SP100, SPAST, SPECC1, SQLE, SRGAP1, SRPK1, STAM2, STAT5B, STXBP2, SUGP2, TATDN1, TCIRG1, TEAD1, TESC, TIA1, TIMELESS, TM9SF1, TMSB4X, TOM1L1, TP53I11, TPPP3, TPX2, TRAFD1, TRIM33, TYMS, UACA, UBE2A, UBE4B, UBR2, UBR3, UHRF1, USP11, USP24, VAMP2, VLDLR, WDHD1, WDR73, WDR89, XPR1, XTBD1, ZMYM2
Column: 109_2023_2333_MOESM5_ESM.xlsx-a549-Unnamed_6
Caption: In addition, we provide a list of all differentially expressed proteins in Supplementary Information **SI5**  Supplementary file5 (XLSX 190 KB)

Genes (146): A2M, AAR2, ADAM10, ADAM9, AKAP8L, AKT3, ALKBH4, AMOTL1, APC, ARHGAP21, ASF1A, BAG3, BAZ1A, BCS1L, BMP2K, BORCS6, BRD2, CACTIN, CBLB, CBX8, CCDC9, CCNT1, CD55, CDC23, CDK9, CHKA, CHM, CHMP6, CHST11, CLEC11A, CLIP1, COG4, COX7A2, CRYBG3, DDX24, DHX29, DNAJA1, DNAJA4, DNAJB1, DNAJB2, DNAJB4, EEA1, EIF1AD, ENY2, EPPK1, FABP3, FARS2, FOSL1, FRYL, FTL, GABPA, GDF15, GET4, GPN1, GRIPAP1, GSPT2, GTF3C5, HEATR3, HELZ2, HERC2, HSPA1B, HSPA4L, HSPA6, IPO11, IPO8, IRF2BPL, ITPR1, JUNB, KLHL21, LCP1, LDLR, LLGL1, LONP2, LRRC8C, MAGT1, MAP2K3, MAT2A, MFGE8, MGAT1, MTR, NDC1, NECTIN2, NGFR, NOCT, NOL11, NVL, OVCA2, PAK4, PALM2AKAP2, PANK4, PCYT1A, PDE4DIP, PDK1, PHF3, PLAUR, PLEKHO2, POLR1E, PPP6R1, PRPF39, PURA, RAB2B, RAB8B, RBBP6, RELA, RMC1, RNF214, RNF31, RYBP, SACK1H, SCARB1, SDC4, SDE2, SELENOS, SERPINB2, SLC27A1, SLC30A1, SLC33A1, SMN1, SNX8, SPRY4, SRXN1, STX3, SUMO3, SUN1, SUPT4H1, SURF6, SYVN1, TAX1BP1, TBC1D4, TFIP11, THBS1, TMEM63A, TMEM65, TMF1, TOR1AIP2, TOR1B, TSC22D1, TXNL4B, TYW3, UPF2, URGCP, UTP25, VTI1B, WDR41, WTAP, ZBTB35
Column: 109_2023_2333_MOESM5_ESM.xlsx-d41-mel-Unnamed_1
Caption: In addition, we provide a list of all differentially expressed proteins in Supplementary Information **SI5**  Supplementary file5 (XLSX 190 KB)

Genes (186): ABHD11, ACP6, ADD3, ANKFY1, ARK2N, B2M, BBX, BICD2, BMS1, BPTF, BRD4, BRWD1, BUD23, C5orf22, CCDC22, CD47, CDC16, CELF2, CEMIP2, CENPK, CFAP20, CFAP298, CIT, CMTR1, COMMD9, CPD, CPNE2, CTH, CTSL, DCT, DHX37, DHX38, DIMT1, DPF2, DTNB, EEF1A2, ELP1, ELP2, EMG1, FAM110C, FBXO7, FIRRM, FMN1, FYTTD1, GINS2, GINS4, GIT1, GNL3L, GOLM1, GPATCH8, GPD1L, GPR143, H3C15, H6PD, HIRIP3, HLTF, HMCES, HMMR, HOOK3, HPDL, IQGAP3, IVNS1ABP, KANK2, KIF15, KIF2C, KIFC3, LANCL2, LMO7, LRRK1, MACF1, MAN2B1, MCCC1, MED18, METTL3, MIA3, MIEN1, MIPEP, MITF, MLH1, MRPL18, MRPL9, MRPS22, MRPS26, MSH6, MTCL2, MTIF2, MTM1, NAGA, NAGLU, NAV1, NDC80, NDRG2, NDUFAF3, NEK9, NIP7, NIPSNAP2, NKRF, NOL10, NOP53, NSUN5, NTMT1, NUMB, NUSAP1, OSBPL6, OSGIN1, PACSIN3, PBRM1, PC, PDCD4, PLBD2, PLD3, PLEKHG4, PLOD2, POLD1, POLD3, POLR2A, POLR2C, POLR2D, PPP1R11, PPP2R2A, PRC1, PRKAR1B, PRORP, PRPF18, PRPS2, PTCD1, PTK7, PTMA, PYCR3, RAD1, RBM27, RECQL, REPS1, RIPK1, RNF2, RNF213, RPA3, RPLP1, RRM1, RRM2, SCD, SCRN3, SDCBP, SDF4, SECISBP2L, SH3BGRL, SHMT1, SNX33, SORBS1, SP100, SPC24, SRSF4, SS18, SSH1, STRN, SYNM, TBC1D14, TBC1D16, TCAF1, TCF20, TGFB1I1, THOC5, TMEM209, TMX4, TONSL, TRAPPC4, TRIM24, TRNT1, TRRAP, TTYH3, TYMS, UBA7, UBE2R2, UBP1, UHRF1, USP11, USP13, USP4, VCPIP1, VPS33A, VRK1, VWA8, WASL, WDHD1, XPC, ZMYND8
Column: 109_2023_2333_MOESM5_ESM.xlsx-d41-mel-Unnamed_6
Caption: In addition, we provide a list of all differentially expressed proteins in Supplementary Information **SI5**  Supplementary file5 (XLSX 190 KB)

Genes (73): AARS2, ADAM17, ADO, AK4, AKAP13, ALB, ANKHD1, ANKLE2, ARHGAP35, BCAR3, CLU, CUL5, DIDO1, DNAJB1, DNAJB4, DOCK9, EDC3, EML4, FHIP2A, GOLGB1, GPC6, HARS2, HEATR3, HMCES, HSD17B7, HSPA1B, IFT27, IKBKG, ITGA5, KCTD5, KIF13B, KNOP1, LONP2, MAD1L1, MAT2A, MB21D2, MCAT, MIA3, MMAB, MOCS3, NBN, NCOR1, NOP14, NUDT4, PDCL3, PHF10, PPCS, PPM1B, PRKACA, PTPRJ, RBBP6, RELA, RND3, S100A9, SELENOK, SHC1, SLC30A1, SLC35E1, SMIM13, SNX17, STAMBP, SUFU, SYNE2, TDRD15, TMEM11, TMOD1, TNFRSF10D, TUT1, VTI1B, WASHC2C, WIPI2, WTAP, ZFP36L1
Column: 109_2023_2333_MOESM5_ESM.xlsx-h226-Unnamed_1
Caption: In addition, we provide a list of all differentially expressed proteins in Supplementary Information **SI5**  Supplementary file5 (XLSX 190 KB)

Genes (196): AAGAB, ADGRG6, AFG2A, AHCTF1, ALDH1A1, ALDH3A1, ALDH3B1, ALG3, ANKRD52, ANTXR1, ANXA8L1, AP1G2, ARHGEF10, ARMC8, ATP5PF, AXL, BAZ2A, BMP2K, BMS1, BORCS6, BYSL, C11orf68, C2CD5, CAMK1, CCDC86, CCN1, CCNB1, CDK1, CDK4, CDKAL1, CELF2, CENPK, CGN, CHD5, CIRBP, CLASP2, COL12A1, CPA4, CPD, CSPG4, CTSL, CUEDC2, CYBA, DAPK1, DAPK3, DARS2, DGKA, DHFR, DHX36, DHX8, DIAPH3, DIMT1, DNAJC19, DNM3, ECE1, EDIL3, ELP1, ELP3, EMG1, ENTPD4, ERMP1, EXOSC1, EXOSC9, FADS3, FARP1, FDFT1, FGD6, FLAD1, FTSJ3, GINS3, GNL2, GOLM1, GPAT4, GPSM1, GTF3C3, H3C15, HMMR, HTT, ITGB4, ITPR3, IWS1, KBTBD11, KIF14, KIFC3, KRT79, LAMA4, LXN, MAGED1, MBLAC2, MDN1, METTL14, METTL5, MISP, MLF2, MLH1, MRPL11, MRPL19, MRPL53, MRPS26, MSRA, MTCL2, MYRF, NACC1, NADSYN1, NBEAL2, NDC80, NFATC2IP, NFIB, NFYC, NOP16, NOP53, NOS1AP, NOSIP, NTMT1, NUDT1, NUP35, OLFML1, OTULIN, PACS1, PAIP1, PATL1, PCK2, PDCD4, PDGFRB, PDHX, PDPR, PHACTR4, PHC2, PLCD3, PLEKHG3, PLXNB2, POLD1, POLD2, POLD3, POLR2A, PPP2R2A, PQBP1, PRC1, PRKAG1, PRSS23, PSMG2, PTK2B, PUM3, RACGAP1, RAD21, RAP2C, RB1CC1, RBM10, RBM42, RCOR3, RFC5, RGPD5, RHPN2, ROCK1, RPAP3, RRM2, RRP1B, RRP7A, RSL24D1, RTF2, SAP30BP, SCARF2, SCRIB, SDC1, SIN3B, SKP2, SMARCB1, SMPD4, SPTLC2, STAG1, SUMO1, SURF1, TARS2, TBC1D1, TGFBRAP1, TM9SF4, TMEM63B, TMPO, TNS3, TRAFD1, TRIP4, TUBAL3, TYMS, UBE2G1, UBE4A, UGCG, UHRF1, UMPS, USP48, UTP20, VLDLR, VPS52, WDR33, WDR45B, WNK4, ZCCHC8
Column: 109_2023_2333_MOESM5_ESM.xlsx-h226-Unnamed_6
Caption: In addition, we provide a list of all differentially expressed proteins in Supplementary Information **SI5**  Supplementary file5 (XLSX 190 KB)

Genes (129): ABCB8, ADPRS, ALB, AMFR, APOOL, APP, ARHGEF16, ARL6IP4, ATP2B3, AVL9, BAG5, BCAR1, C2orf69, CALML3, CARS2, CBL, CCDC93, CD58, CEBPB, CHCHD6, CHD1, CHD2, CHTF8, CLU, COMMD9, CPNE2, CRELD1, CRNKL1, CSNK1A1, CSNK1G1, CXXC1, CYBC1, DCD, DERL1, DNAJB4, DOCK7, DPCD, DPY30, DUSP23, DVL1, ECSIT, EPN1, ERCC4, ERCC6L, EXOC8, FAF1, FAM114A2, FHIP2A, GABPA, GAK, GPATCH4, GSDME, GSPT2, HEATR5A, HSPA1B, ICAM1, INPPL1, IRF2BP1, ITM2B, KIF11, KLC2, LAMB3, LLGL1, LONP2, LSG1, MAPK7, MAT2A, MAVS, MIA3, MOCS2, MOCS3, NF1, NKRF, NOTCH2, NUDT3, NUDT4, NUP54, NVL, PEX13, PHF14, PHKG2, PHLDB2, PIH1D1, PLS1, POLR1B, PPP4R1, PRP4K, PRPH, PTGFRN, PURA, REEP3, RFC1, SCAMP3, SEC16A, SELENOS, SERPINB4, SLAIN2, SLC25A22, SLC30A1, SLC35B2, SLC38A10, SMG8, SNIP1, SP3, SPTBN2, SRCAP, SRPK1, SRPK2, TAOK1, TBC1D9B, THOC1, THOC5, TMCC3, TMEM132A, TNPO2, TRIOBP, TRUB1, USP8, UTP15, VASN, VPS11, VPS39, VPS51, VTI1A, WBP2, WDHD1, WTAP, YTHDF1, ZNF574
Column: 109_2023_2333_MOESM5_ESM.xlsx-h1650-Unnamed_1
Caption: In addition, we provide a list of all differentially expressed proteins in Supplementary Information **SI5**  Supplementary file5 (XLSX 190 KB)

Genes (128): ABHD11, ACSL5, AKAP10, ARL2, ATP1A4, ATR, ATRX, BCAS3, BCKDHA, C1GALT1, CAMSAP3, CAV2, CD82, CDC20, CDK11A, CDK12, CDK5RAP1, CHPF2, CPA4, CTSH, CYP1B1, CYP51A1, CYRIA, DCAF1, DHFR, DHTKD1, DHX35, DNAJB12, EIF1B, ELP3, EPB41L2, ERC1, EXOSC8, FADS2, FANCI, FBXO7, FCSK, FOXRED1, FTSJ1, GBP4, GYG1, HMCES, IGFBP2, IGFBP3, IMPA1, IQGAP3, KBTBD3, KIF20A, KIF22, KLK6, L2HGDH, LRRC8A, MAD1L1, MED16, MFN1, MIOS, MLF2, MRPL32, MRPL38, MRPS17, MRPS26, MTCL1, NDUFA10, NIPSNAP3A, NTMT1, NUDT16L1, NUDT9, OTUD4, OXR1, PAK1IP1, PBK, PCLO, PCYT2, PFKFB4, PHIP, PKMYT1, PLA2G15, POLD2, POLE, PPIE, PPP2R2A, PPP2R5C, PRC1, QTRT1, QTRT2, RNGTT, RPA3, RPP30, RUSF1, SCAMP4, SCD, SDHAF2, SDHC, SECISBP2L, SELENOT, SIPA1L1, SLC35A4, SMYD2, SNX33, SORL1, SP140L, SPECC1, SPOUT1, SRA1, SS18, STAG1, STEAP4, SULT1A2, SUSD5, SYS1, TCIRG1, TDRKH, TIMMDC1, TMEM68, TMF1, TNC, TNFRSF12A, TTC27, UBLCP1, UBR1, USP47, USP9Y, WDR3, XDH, XPO6, ZER1, ZNF148, ZNF638
Column: 109_2023_2333_MOESM5_ESM.xlsx-h1650-Unnamed_6
Caption: In addition, we provide a list of all differentially expressed proteins in Supplementary Information **SI5**  Supplementary file5 (XLSX 190 KB)

Genes (427): ABCB10, ABCB8, ABHD16A, ABL2, ABT1, ACSL1, ACSS2, AGPAT3, AHR, AIFM2, AKAP13, ALB, ALDH1A1, ANKMY2, ANKRD17, ANKRD28, AP1S1, AP3M2, AP5Z1, APC, APOOL, APP, APPL2, ARAF, ARG1, ARHGAP1, ARHGAP24, ARHGAP31, ARHGAP5, ARMC10, ARRB1, ASS1, ATP1B1, ATP2B1, ATP5ME, ATP6V0A2, ATP6V1H, ATRX, B4GALT5, BABAM2, BAG3, BLOC1S3, C1orf174, C2orf69, CA8, CAB39L, CALML5, CAMK2D, CANT1, CAV1, CBLB, CCNL1, CCPG1, CCT6B, CD276, CD44, CDC42, CDC42EP3, CDIPT, CDK13, CDK7, CEMIP2, CERS6, CFAP20, CHD7, CHKA, CHORDC1, CHPT1, CHST11, CKAP4, CLPTM1L, CNOT10, CNOT12, COG1, COG6, COPA, COX18, CPNE3, CREB1, CRNKL1, CRYAB, CSE1L, CSNK1D, CSTF3, CTTNBP2NL, CYP51A1, DDX6, DENND2B, DENND4B, DENND4C, DERA, DGKE, DHRS7B, DICER1, DIS3L2, DNAJA4, DNAJB1, DNAJB12, DNAJB4, DNAJB6, DNAJC11, DNAJC16, DPM1, DPY19L1, DUSP4, EDC4, EEF1E1, EEFSEC, EFR3B, EHD4, EIF2AK4, EIF4G3, EMC3, ENGASE, EPHX2, ERG28, EXOC8, FAM114A2, FAM91A1, FASTKD5, FKBP1A, FNDC3A, FOSL1, FRMD5, FTH1, GAK, GALNT1, GALNT2, GAS2L3, GCLM, GDAP2, GDF15, GFPT1, GLIPR2, GNAQ, GNPAT, GOLGA3, GOLGA5, GOLM2, GOSR1, GPC1, GPHRB, GRAMD1A, GRAMD4, GRB10, GRN, GSDME, GSK3B, GSTM3, GTF3C5, GTPBP2, GYS1, HABP4, HACL1, HEATR5A, HELZ2, HLA-E, HSPA13, HSPA1B, HSPA6, HSPH1, IL1RAP, IPO13, IQGAP1, IRF4, ITGA7, ITM2C, ITPK1, KCTD5, KIF3C, KNTC1, LACTB, LAMB1, LARP4, LDLR, LETMD1, LGALS7, LGALS8, LONP2, LRP8, LRRC8D, LYST, MAGEA3, MALT1, MAP1LC3B2, MAP2K3, MARK2, MARK3, MAT2A, MBOAT1, MCL1, MCU, MED24, METTL16, MFN1, MFSD1, MGAT2, MGAT5, MGST2, MIA, MICAL1, MICAL3, MICOS10, MID1, MOB2, MOGS, MORF4L2, MPDU1, MTMR10, MTRR, MTUS1, MTX3, MYD88, MYO1E, NAA20, NAA25, NAB2, NAT14, NCDN, NDRG1, NF1, NISCH, NKRF, NOCT, NOL11, NOTCH2, NQO1, NQO2, NR2C2AP, NRM, NTPCR, NUCB1, NUDT9, NVL, OCRL, OGA, ORC4, ORMDL3, OVCA2, PAPOLA, PBXIP1, PEAK1, PEX13, PFN2, PGAP1, PGD, PGM1, PHAF1, PIGG, PIGU, PIK3CA, PIK3R1, PIP4K2A, PIP4K2B, PIP4P2, PJA2, PKD1, PKN2, PLAUR, PLGRKT, PLXNB2, PNPLA8, POLR1E, POMGNT1, POP4, POR, PPP1CC, PPP2R5A, PPP2R5C, PPP5C, PRAF2, PRKAG1, PRPF39, PSEN1, PSMD2, PTBP1, PTDSS2, PTP4A2, PTPN9, PYGL, QPCTL, RAB17, RAB21, RAB22A, RAB29, RAB43, RABAC1, RALBP1, RALGAPA2, RAPGEF2, RBM34, RCL1, RDH11, RDH14, RENBP, RHOB, RHOG, RHOQ, RIC8A, RLBP1, RMC1, RMP64, RNF25, ROCK1, RP2, RP9, RPL14, RPTOR, RRAS2, RRP36, RTN4, RUSF1, S100A13, SACK1H, SARAF, SCAMP1, SCFD2, SCOC, SELENOS, SERPINE2, SGK1, SGPP1, SH3PXD2B, SIN3A, SIRPA, SLC12A7, SLC16A6, SLC1A5, SLC20A2, SLC25A11, SLC25A13, SLC25A24, SLC25A36, SLC25A40, SLC2A1, SLC30A1, SLC33A1, SLC38A10, SLC39A11, SLC67A1, SLC6A15, SLIRP, SMG8, SNX8, SPATS2L, SPCS3, SPRY4, SPTLC2, SQOR, SRC, SRP54, SRXN1, SSU72, ST3GAL4, ST3GAL6, STAT5B, SUGP2, SUPV3L1, SYS1, SYVN1, TBC1D24, TELO2, TFIP11, TGM3, THOC2, TIMM21, TLN2, TM9SF1, TMEM161B, TMEM192, TMEM205, TMEM209, TMEM33, TMEM43, TMEM50A, TMEM68, TMEM9, TMPO, TNFRSF12A, TNPO3, TOLLIP, TOR1A, TOR1AIP2, TRAPPC11, TRIM63, TRIP12, TRMT1, TRMT10A, TRMT11, TRRAP, TTC4, TTI1, TTL, TUBAL3, TUBB2A, TUSC2, TUT7, TXN, UBE2H, UBE3C, UBIAD1, UBXN8, UPF2, UQCC1, URB1, USE1, USP24, USP8, UTP11, UTP25, VAMP4, VAT1, VIPAS39, VPS11, VPS33A, VPS33B, VPS39, WASHC4, WDR43, XAB2, XRN1, YARS2, YIPF6, YME1L1, ZBTB35, ZC3H11A, ZMPSTE24
Column: 109_2023_2333_MOESM5_ESM.xlsx-mel-ho-Unnamed_1
Caption: In addition, we provide a list of all differentially expressed proteins in Supplementary Information **SI5**  Supplementary file5 (XLSX 190 KB)

Genes (185): AATF, ADA, AEBP1, ALG1, ANKRD52, ANO6, ARB2A, ARK2N, ARMCX3, ARSB, ASH2L, ATAD2, AURKB, BCKDHA, BORCS6, BPTF, BUD23, C5orf22, C9orf78, CCDC6, CCDC86, CDC20, CDC42BPA, CDC7, CDCA8, CDK1, CDK18, CENPC, CENPF, CHAF1A, CHAF1B, CIP2A, CIRBP, CIT, CLDND1, CLIP2, COG7, COQ6, CPD, CROT, DHX16, DHX37, DHX38, DOCK6, EED, ERCC3, FANCI, FBXO7, FHIP2A, FMN1, FSTL1, FYTTD1, GAA, GATAD2B, GATC, GINS3, GREB1, HAUS5, HDAC4, HECTD3, HIRIP3, HMCES, HMMR, INCENP, INTS1, IRF2BP1, ISCU, ITGA6, IVNS1ABP, KDM3A, KDM3B, KIF11, KIF20A, KIF22, KIF2C, KIFC1, KIT, KLHL15, LRCH1, LRRC8C, MAD1L1, MAP3K20, MASTL, MAZ, MED1, MED16, MICALL1, MKI67, MKLN1, MPRIP, MRPL37, MRPS11, MRPS17, MRPS26, MRPS28, MRPS35, MRPS9, MTA3, MYH3, NCAPD3, NCAPG2, NCOR2, NDC80, NDUFA10, NDUFA5, NDUFS1, NDUFV1, NDUFV2, NFATC2IP, NMNAT1, NOA1, NOB1, NOP53, NOSIP, NSUN4, NTMT1, NUDT16, NUF2, NUSAP1, PACSIN3, PARP4, PBK, PCNA, PDPR, PI4KA, PKMYT1, PMEL, POLA2, POLD2, POLD3, PPFIBP2, PPP4R1, PPWD1, PRC1, PRKACG, PRPS2, PTK7, PUM2, PUM3, QPCT, RAB3D, RABEP1, RACGAP1, RAI14, RBBP5, RBM42, REXO2, RNF20, RNGTT, RPUSD3, RRM1, RRM2, RRP8, RUFY3, SETD3, SGK3, SMC6, SNAP29, SPATS2, SPC24, SPG11, SPOUT1, STAT2, SUMO3, TADA2A, TBCK, TFB1M, TPX2, TRAFD1, TRIOBP, TRNT1, TTC27, TTK, TXNDC9, TXNRD2, TYMS, UBLCP1, UBR5, USP13, USP48, WDR6, WEE1, ZKSCAN8, ZMYND8, ZNFX1
Column: 109_2023_2333_MOESM5_ESM.xlsx-mel-ho-Unnamed_6
Caption: In addition, we provide a list of all differentially expressed proteins in Supplementary Information **SI5**  Supplementary file5 (XLSX 190 KB)

Genes (160): ABHD11, ABTB2, AFG2B, ALB, ALG2, AMBRA1, ANKLE2, ANKRD10, ANTXR2, APP, ARID4B, ASCC2, BAG3, BAG5, BCS1L, BLTP3A, CALCOCO2, CCDC110, CCNL1, CD55, CDC34, CEP170, CGAS, CHD2, CHKA, CHTF8, CLCN7, CLEC11A, CLK4, CLU, CRK, CRYAB, CSTF2T, CUL2, DCAF8, DDX24, DDX31, DEDD2, DERL1, DNAJB1, DNAJB4, DNAJC1, DNAJC19, DNAJC3, DNAJC9, DSP, EDC4, EFNB1, EI24, EIF2AK3, ENO2, ERGIC3, FMNL3, FOSB, FTL, GDF15, GINM1, GLE1, GNPAT, GOLGA4, GPATCH4, GPATCH8, GULP1, HABP4, HDHD3, HERPUD1, HLA-E, HMCES, HMGN4, HMOX1, HSPA1B, HSPA6, HSPB1, HSPB8, HSPE1, HSPH1, HTT, IFRD1, ING1, IRGQ, JUN, JUNB, KCTD5, KLHL21, KNOP1, KRT75, LARP7, LEMD3, LONP2, LRRC8E, MAFF, MAGEA12, MAGEA2, MAGEC2, MANF, MAP1LC3B2, MAT2A, MED14, MTCH1, NDUFA7, NEDD4, NLRX1, NOCT, NOP9, NOTCH1, NVL, PLAUR, POLR3B, PPP1R15A, PTDSS2, PTX3, RAB2B, REEP4, RND3, RNF149, RNF2, RNF7, RPS6KA1, RPUSD2, RRAD, RRAGA, SCAMP3, SELENOK, SELENOS, SEMA4C, SEMA7A, SLC30A1, SPRY4, STK38L, SUMO3, TAF15, TARS2, TFIP11, THOC1, THY1, TMBIM6, TMEM11, TMEM192, TMEM41A, TMEM70, TMEM9, TOX4, TRADD, TRIM16, TRIM4, TTI1, TUBAL3, UBIAD1, UBR1, ULBP2, ULBP3, UPF2, UTP11, VASN, XIRP1, XPNPEP3, YTHDC1, ZFP36L1, ZFP37, ZNF316
Column: 109_2023_2333_MOESM5_ESM.xlsx-sk-mel-Unnamed_1
Caption: In addition, we provide a list of all differentially expressed proteins in Supplementary Information **SI5**  Supplementary file5 (XLSX 190 KB)

Genes (602): AACS, AARS2, AARSD1, ABCC1, ACADSB, ACAP2, ACAT2, ACSF2, ACSF3, ACSL4, ADD1, ADD3, ADI1, AFG2A, AGL, AGPAT2, AHNAK2, AK6, AKAP13, ALDH1A3, ALMS1, AMDHD2, ANKRD13A, ANP32E, ANTXR1, ANXA3, AP1S1, AP5Z1, APEH, APIP, ARAP1, ARF5, ARFGAP2, ARHGAP4, ARHGEF40, ARK2N, ARMC6, ARMC8, ARMC9, ARMCX2, ATF2, ATOX1, ATP13A3, ATP5PF, ATP6V1A, ATXN10, ATXN3, AVEN, AXL, BABAM1, BAIAP2, BAZ1B, BBX, BCAM, BCAS3, BCL7C, BIN1, BLMH, BRAT1, BRD3, BRD4, BUD23, C11orf98, C2orf69, C5orf22, CAMSAP1, CAPNS1, CAPRIN1, CASK, CASP8, CAST, CAVIN2, CC2D1A, CC2D1B, CCDC93, CCNB1, CCNB2, CCS, CD2BP2, CDC40, CDK4, CDK5RAP1, CEP131, CEP250, CEP43, CEP55, CETN2, CFAP298, CFAP36, CFDP1, CHD8, CHEK1, CHMP1A, CHMP3, CHMP4A, CHST14, CHTF18, CIAO2B, CIRBP, CIT, CIZ1, CKB, CLIP1, CLNS1A, CLPB, CLTA, CMTR1, CNN2, CNOT12, COMMD3, COMMD8, COMMD9, CORO1A, CORO1B, CORO7, CPA4, CPD, CRTC1, CRYBG3, CSE1L, CUL7, CWF19L2, CYRIA, DAG1, DBN1, DBNL, DBR1, DCLK1, DCTD, DCTN2, DCUN1D5, DDAH2, DGKZ, DHFR, DHX37, DHX38, DIMT1, DNASE2, DNTTIP1, DOCK10, DOP1B, DPF2, DST, DUS3L, DYNC2H1, DYNLT1, ECE1, EED, EEF1D, EHBP1, EHBP1L1, EHMT2, EIF2D, EIF5A, EIPR1, ELAC2, ELP3, EMG1, ENSA, EPS15, EXD2, EXOC3, FADS3, FAM111A, FAM114A2, FAM120B, FAM20B, FAM50A, FANCD2, FANCI, FAR1, FBXO28, FBXO7, FBXW11, FDFT1, FIP1L1, FLYWCH2, FOXK1, FSD1, FTSJ1, FTSJ3, FUCA1, FYCO1, GDI2, GEMIN2, GET4, GGA3, GGCX, GINS3, GIT2, GLG1, GLO1, GMPR2, GNL3L, GOLGA3, GOLM1, GOLM2, GON7, GPSM1, GRIPAP1, GSDMD, GSDME, GTF2H4, GTF2I, GTF3C1, GTF3C5, HADHA, HADHB, HCFC2, HDDC2, HDGF, HDGFL2, HERC5, HEXA, HGH1, HLTF, HMBS, HMGB1, HMGN3, HMMR, HNRNPLL, HOOK3, HPF1, HS2ST1, HYPK, IFI35, IFT140, IMPDH1, INTS11, INTS12, INTS9, IPO7, IPO8, IQGAP3, ITGA4, ITGB4, JPT1, KAT7, KEAP1, KIAA1217, KIF14, KIF15, KIF20A, KIF2C, KIF3C, KIF4A, KLHL41, KMT2A, KNSTRN, KNTC1, KRT80, L1CAM, LAMTOR5, LIG1, LIG3, LIMA1, LLGL1, LRRFIP2, LRSAM1, LSM3, LSM7, LSS, LZIC, MAD1L1, MAEA, MALT1, MAP3K2, MAP7D1, MAPKAPK2, MAVS, MED15, MED16, METTL14, METTL3, MFAP1, MFN1, MICAL2, MICALL1, MIDEAS, MLF2, MLH1, MMUT, MORC3, MPP1, MPRIP, MPST, MRE11, MRPL41, MRPS10, MRPS15, MRPS31, MSH2, MSH6, MTCL2, MTERF3, MTERF4, MTHFS, MVP, MYD88, MYL1, MYL6, MYL6B, MYOD1, NAA16, NACC1, NAP1L1, NASP, NAV1, NCAPG2, NCOA3, NDC80, NDRG2, NDRG3, NDUFA5, NDUFB6, NELFE, NENF, NFATC2IP, NFIC, NFRKB, NFYA, NMI, NSD2, NSL1, NSMCE1, NSMCE2, NSMCE4A, NSUN5, NTMT1, NUCB1, NUF2, OBSL1, OCRL, ORC3, ORMDL1, OSTF1, PACSIN3, PAGE2, PAK1, PALLD, PARP10, PARP2, PARP4, PBK, PBRM1, PCLAF, PDCD4, PDCL3, PDLIM1, PDLIM3, PDLIM4, PELO, PEX5, PFDN5, PFKFB4, PGAP4, PGP, PHAX, PHC2, PHF10, PHLDB1, PIP4K2C, PIR, PJA2, PKMYT1, PKN1, PKP3, PLCB3, PLCG1, PLIN3, PLSCR3, PLXNB2, PM20D2, PMM1, PNMA1, PNPLA2, POGZ, POLA1, POLA2, POLD1, POLD3, POLR2A, POLR2C, POLR2D, POLR3C, PPFIBP1, PPM1F, PPM1G, PPP1R13L, PPP1R2B, PPP2R2A, PPP4R1, PPP4R2, PPP6C, PPT1, PRIM1, PRKAR2B, PRORP, PRPF18, PSAT1, PSMA5, PSMD5, PTGR1, PTGR2, PTK2, PTPRF, PUM1, PUM2, PYCR1, QRICH1, RAB27A, RAD23A, RAD23B, RAD51C, RAI14, RALBP1, RALGAPB, RALGPS2, RAPH1, RASSF4, RBM5, RCOR1, RDH10, REPS1, RETSAT, REXO2, RFC4, RGPD4, RHOT1, RIN1, RNASET2, RNF169, RNF181, RNGTT, RPL22L1, RPLP2, RPS6KA4, RPS6KA5, RPTOR, RRM1, RRM2, RRM2B, RTCA, RTF1, RTF2, RTRAF, RUNX1, RUNX2, RXRB, S100A13, S100A16, SAPCD2, SCD, SCRN1, SCRN2, SCRN3, SDAD1, SDF4, SDHC, SECISBP2L, SENP1, SETD3, SF3A2, SH2B2, SH3GL1, SH3GLB2, SIX1, SKIC2, SLBP, SLC25A24, SLC38A4, SLFN13, SLU7, SLX9, SMARCAD1, SMARCD3, SMC5, SMC6, SMG9, SNAP29, SNUPN, SNW1, SNX17, SNX33, SNX5, SNX6, SP100, SPAG5, SPC24, SPIN1, SPOUT1, SPRYD7, SPTAN1, SRGAP2, SRSF5, SSU72, STAM2, STAT2, STAU2, STMN1, STOML1, STXBP3, SUCLG1, SUFU, SUZ12, SYAP1, SYNPO2L, SYTL2, TAB1, TANC1, TAOK1, TBC1D4, TBC1D9B, TBCEL, TCEA1, TCEA3, TCEAL1, TCEAL3, TCEAL4, TEP1, TGM2, THTPA, TIA1, TIMELESS, TINF2, TK1, TLN2, TMSB4X, TNNI1, TNS3, TOM1, TOR4A, TP53I11, TPM2, TPM3, TPM4, TPRKB, TPRN, TPT1, TRAFD1, TRIM24, TRIP10, TRMT1, TRMT2A, TSC2, TSLIG3B, TSNAX, TSPYL1, TSPYL4, TTK, TUBA1A, TUBA1C, TUBB4A, TUBB4B, TUBG1, TUBGCP2, TYMS, U2SURP, UAP1L1, UBA3, UBA5, UBE2G2, UBE2R2, UBE2T, UBE2Z, UBL7, UBQLN1, UBQLN2, UBQLN4, UBR7, UBXN6, UCHL3, UCHL5, UCKL1, UHRF1, USP13, USP24, USP3, VAMP2, VPS13C, VPS16, VPS33A, VPS33B, VPS39, VPS72, WDHD1, WDR33, WDR4, WDR55, WDR70, WDR81, XPO4, XRCC1, XRCC3, YBX3, ZC3H7A, ZMYM2, ZNF592, ZNF773, ZNRD2, ZRANB2, ZZEF1
Column: 109_2023_2333_MOESM5_ESM.xlsx-sk-mel-Unnamed_6
Caption: In addition, we provide a list of all differentially expressed proteins in Supplementary Information **SI5**  Supplementary file5 (XLSX 190 KB)

Paper: PMC10300158
